Paper: PMC7921328
Gene lists read by software from the paper's tables and supplementary files (Rummagene). Names were converted to human gene symbols, whatever the organism studied; row order is not kept.

Column: Table_2.XLSX-Table_S9-Table_S9_The_correlations_between_lncRNAs_and_immune_checkpoint_genes
Caption: down-regulated and 2,517 up-regulated lncRNAs were identified in prostate cancer samples (Figure 1A and **Supplementary Table 1**)  Click here for additional data file
Genes (46): TNFSF9, PDCD1, ICOS, LGALS2, CD80, CD40LG, CD276, TNFRSF9, SLAMF1, CD40, VSIR, PVR, CD28, TNFSF18, TNFRSF12A, PDCD1LG2, LAIR1, CD86, TNFSF4, VTCN1, CD70, ADORA2A, CD27, LAG3, CD244, TNFSF14, TNFRSF4, IDO1, CEACAM1, BTLA, TIGIT, PLEC, LGALS3, TNFRSF14, ICOSLG, TNFRSF25, TNFRSF18, HAVCR2, CD274, HLA-DRB1, IL2RB, CD200, CD200R1, NECTIN2, CTLA4, HAVCR1
